Paper: PMC10185810
Source: Rummagene, which extracts columns of genes from supplementary tables. Genes are given as human symbols even where the study used another organism, and not in the table's order.

Column: LSA-2022-01639_TableS4.docx-0-Gene
Genes (21): FAM117B, GNB2, RPTOR, GAPDH, GRINA, CNN2, GPX4, NDUFA3, PRKCD, PLCD3, JAK1, LIMK1, ULK1, ABL1, EGR1, GRIN2D, RASGRP1, FAS, CCNF, CDCA5, APOA2
